Paper: PMC4621504
Gene lists read by software from the paper's tables and supplementary files (Rummagene). Names were converted to human gene symbols, whatever the organism studied; row order is not kept.

Column: srep14237-s5.xls-Sheet1-Unnamed_6
Caption: Supplementary Data file 4
Genes (130): SYNE2 ZNF101 VPS13B DNAH8 PTPN5 CACNB2 STYX SLC25A4 ATAD2 ADGRG4 COL4A5 FANCM ALPP GRM6 FABP7 ABCA6 GRHL3 STON1 ARID1A ARHGEF7 AOX1 TAF1B PTPN12 OCIAD1 PTEN HYDIN NOLC1 BCL2L13 REXO1 FBN1 CHCHD6 TERF2 TUBA3C MYO9A PKHD1 CRHBP GPC4 COL11A1 EYS PLCH1 DDIT4L TDG AZI2 SLITRK2 KCNMA1 RIGI NSD1 NIPBL ELK4 FAM76A ASIC3 SLITRK5 KCTD16 OR6Y1 ACADL CKAP2 DCT PRG4 GOLGB1 NAA15 OR4K14 BPI HECW1 FAM135A ITIH1 KCNH1 PHKA1 EQTN USP35 TNFSF11 DCAF12L2 EIF4E2 RNF213 CCDC78 RTP3 ZC3H13 OR8A1 ZMYND8 TRAM1L1 RAB2B CCDC169 ADAM19 SULF2 AIRE SEPTIN4 DSG4 WDR72 CHRM2 DNAH7 ATP8B2 ZPBP MPZL2 PCDHB5 ARMH3 MYO16 BRCA2 FAN1 ZIK1 TRAPPC6A OR10H5 LRP2 EGFR FCGBP GRIN3A DAW1 DGAT2L6 SMYD2 TBCC AHDC1 CCDC178 MME RGS12 TSC1 NID1 AUTS2 RFC3 SLC9C1 MYH1 UVRAG SLC22A9 MMP23B SERTM1 ZNF655 POSTN ADAM23 HSPA2 NCAM2 ERG SLC7A13 CLDN7

Column: srep14237-s12.xls-sheet_1-Gene
Caption: Supplementary Data file 11
Genes (60): DRD2 RRM2 BRAF ATP6V1B2 HSP90AA1 RET PRKCG CYP17A1 CYP11A1 DPYD ALK CCR4 DNMT1 GSN CAD LCK JAK1 FLT4 GABRB3 RAC1 CDH5 NR3C2 FCGR2A SLC25A5 POLA2 ABCB1 SLC2A2 KIT NCOA1 TLR8 IGF1R LTA4H CD33 PIK3CA POLE ADA CDK2 MTOR ESR1 HRH2 CTLA4 TGFB2 TRPM2 TUBE1 ANGPT1 PSMD1 KDR GNRHR PRLR FGFR2 FCGR2B MAN2A1 TUBA1C SLAMF7 EGFR ITGAV AHR CDK9 EDNRB MAP2

Column: srep14237-s7.xls-Sheet1-Gene
Caption: Supplementary Data file 6
Genes (35): NALF1 NFE2L2 NOLC1 ZNF154 ALMS1 CSMD3 CREBBP TP53 NEFH PTEN MAML2 TTN ZIC2 IVL PCDHGA1 PCDHB9 KRTAP4-3 BSN FAT2 KRTAP4-5 TMPRSS13 PCDHGA3 CDH24 PCDHB5 PCDHB2 ZFHX3 HMCN1 ATXN1 PCDHA8 FBN1 SMARCA2 EP400 TBP PCDHB10 DMKN

Column: srep14237-s9.xlsx-Sheet1-CDH10
Caption: Supplementary Data file 8
Genes (71): PCDHA8 PCDHA7 CDH2 CDH4 PCDHA4 PCDH12 PCDHB7 FAT4 PCDHA10 PCDH10 PCDHA1 PCDHB2 PCDHB4 PCDH15 PCDHA13 PCDHGC5 PCDHB12 CLSTN2 PCDH11Y PCDHGA5 PCDHB10 CDH19 PCDHGA3 CDHR1 PCDHA5 PCDH20 CELSR3 CDH6 CDH11 PCDHGA12 PCDHA6 CELSR2 DSG4 CDHR2 PCDHB3 CDH9 PCDHB16 CDH7 PCDHB8 FAT2 PCDHB13 CDH12 PCDHGA4 PCDHB5 CLSTN1 PCDHB15 PCDH11X PCDHGA2 PCDHB14 CDH8 PCDHB6 CDH5 PCDH19 RET PCDHA9 PCDHA3 DCHS2 PCDH9 PCDHGC4 CDH18 PCDHA11 PCDHA12 CELSR1 PCDHGA1 CDH20 PCDHGC3 PCDHB11 PCDHA2 PCDH17 DSC3 PCDHGA6

Column: srep14237-s3.xls-Sheet1-Gene_name
Caption: Supplementary Data file 2
Genes (708): CCDC28A USP9Y HDAC8 DZIP3 IFNLR1 PGM5 DNAH10 WRN NSD1 SMC2 UCHL3 MPZL2 CDC42BPA EMCN TNRC6A GMEB1 NIPBL NXPE1 CDH10 KCNMA1 BCL2L11 AHR MAP4K3 APPL1 MYO5C TRPM4 IL1R1 NAA15 CYP11B1 IVNS1ABP RTP3 CFAP251 CCDC146 TRAM1L1 EIF3M WDFY3 LAT2 DGKE TMCO5A TTLL5 DHRS12 ATAD2 TNFSF11 ADORA3 PKHD1 RUNX1 ARFGEF1 DYDC2 OR4K14 FANK1 MAK16 DHX38 TRAPPC11 P4HA2 BRCA2 SH3PXD2A SC5D DSG4 TXK REV3L ADAM19 RNF214 FAM76A SPTB PABIR2 DHX33 SLC25A4 NUP133 VWA3B FABP7 HMCN1 KCTD16 UBR1 NACA2 SLC14A1 NCBP1 RAB2B CACNA2D1 NBEAL1 GSTCD ACTR10 EIF3J SLC22A9 NEMF ROS1 CCN2 NSD3 CERKL NOLC1 MED31 FAM135A ABHD3 ZIK1 ZNF101 AXDND1 SESTD1 CYTIP DDX3X SAMD4A BMP2K MET FARP1 KLKB1 GPC4 ZFAND3 OSBPL9 EPRS1 EEF1A1 LHX5 ZNF592 FBN2 DSCC1 GRAMD1A SRGAP3 SLC39A12 HECW1 CLDN7 NUP62CL DPP8 PIWIL2 SPTBN2 TTC27 FANCB CHCHD6 AASDHPPT RASA1 MYCT1 HNMT ZC3H15 PZP AHDC1 KLHL18 LAMC1 RWDD1 ARIH1 OR10H5 PIWIL4 LYNX1 TMEM38B NAA20 RAPGEF2 RAPGEF4 RAP1GDS1 SPRED1 COG2 GON4L COPG1 MYH1 KMT5B PTPRN RBMS3 SLC30A4 SCAF4 WDSUB1 CEP135 SLC4A7 LY86 BCL7B DDX43 CEP192 MTRF1L RGS21 ATP6V1E1 WASL ZC3H13 PPP4R1 VPS4B RAB3GAP2 ULK1 MEP1A ZSWIM2 RIGI CCDC158 DNAH7 MYH3 ZEB2 EFCAB3 CHRM2 SVIL WAC PRTG TDRD7 WDR11 ARHGAP24 MED1 PHLPP2 PHEX LTN1 C22orf42 ZNF277 UVRAG SLC35A5 PTPN1 MYOF UBE2Q2 SPAST PEX1 TP53BP1 DDX10 EIF5A2 YTHDC1 COL27A1 ZBTB11 CD96 CCDC112 ADAMTS5 PRG4 KIR2DL1 KLRC2 NBAS DHX36 PHKA1 GYPA EGFR TMEM17 PCDHB5 TADA2A NDNF SRRM1 ATP11A PLEKHA1 DDX47 VPS35L ULK2 GFRAL FUCA1 DDX1 GIMAP8 CRHBP MEFV PPP2R5A KIF15 CUBN AOX1 TGM3 CDKN2AIP ACADL TCP11L2 SNX4 BRWD1 HIBADH TMTC1 SNX27 POLR2I NGLY1 RIMBP2 GRAMD1C MYOT ALPK2 SYCP3 FBXO15 CYP4V2 FOCAD PPEF1 DDIT4L ZNHIT3 C9 SMU1 CREBBP CD109 RIF1 VWF AMPH ZNF626 EPHA2 WASHC5 CCDC178 MARCO SS18 CCDC78 ZNF646 MYO5B FAM193A REXO1 FCF1 PLCH1 NPAS3 RPAP3 MIA3 MYO9A UBAC2 SERPINI2 SYNE1 NUP98 NCAM2 POLQ INTS6L USP16 LCN1 GRB14 KRTAP4-4 UNC79 GFM1 LRP2 RSBN1 BRSK1 YME1L1 ZNF140 FDCSP ELOC NIT1 GMCL1 CDC6 FAM168B GRIN3A SLC35D4 FCGBP MYO16 LRIG2 EFCAB7 EIF3G SLC35B3 TUBA3C ROCK2 ASIC3 ZNF81 ANKRD26 FBXO6 NCOR1 NRBP1 BPI VEPH1 ECT2 BCOR CD200R1L EZH2 TDG UEVLD TAF6 HNRNPA2B1 PTPN21 KITLG EIF4E2 ODAD2 WDR72 ADAM18 MTR FARP2 COL28A1 ZNF804B ERICH3 PJA2 CCDC18 CLN3 COL12A1 PSG2 TMPRSS2 AP3B1 CHAF1B TTC19 DAW1 TTN DPY19L1 DARS2 TRPM6 SLC5A4 SLC28A3 PRKCI LIN9 TDRD5 ALG10 SERAC1 EEA1 NPR1 DDX42 TPTE ITIH2 WDR47 ABCA6 DIP2B ZPBP ZNF420 AOAH CFAP43 HSPA9 MRPL13 WDR36 GORAB SLC9C1 KIF20B NRP1 DMTF1 RNF114 CEP112 PDE9A KDM7A ABCC4 ABCA12 RGCC NMRK1 DNAH8 GABPB1 ZNF343 ATR NFE2L1 SEC24D SLITRK5 ZC3HAV1 NUDCD1 MXRA5 ARHGEF7 PTPN12 PSMB4 IFT122 CFTR SH2D4B CHD6 GTF2H1 ZMYND8 ITIH1 SMARCA5 GOLGA4 AKAP7 DPY19L2 LPA HSP90AB1 DBF4 STX3 SAXO6 CLK1 SLITRK2 MORF4L1 METTL5 IL27RA PPFIBP1 ATP8B2 NID2 VPS13C CTNND2 ARMH3 SYCP2 CHFR PLEKHG1 SNX2 COL4A2 COL5A3 DST ADAMTSL3 LMNTD1 APOBEC3B GOLGB1 KIF4A LTA4H AP1G1 ZNF655 NUP155 GPAM SYCP1 ENO2 HP1BP3 CNOT6 FAN1 COL1A2 CFAP70 GALC TRAPPC6A THBS1 PPP4R3B ZRANB2 PI16 STK31 FANCM ECI2 SWT1 PIDD1 CHCHD2 NHLRC2 PSMG2 ODAM SIPA1L3 KIF18A KRT6A TSC1 POFUT2 EQTN USH2A ACAP2 SPIDR DGAT2L6 PARP6 NOX4 DACT1 FAM204A UBXN6 TRIML1 SUPT7L ITGA2B RHAG RNF157 RPAP2 FXN B3GALNT2 CLTC DNAJC24 SEPTIN4 ACSL6 TNIP3 ORC3 IRAK3 SYCE1 HEPACAM2 CNTRL ALDH16A1 NOMO3 CCDC38 STAMBPL1 IRF6 DERL2 POSTN ALPP DOK6 KMT2A VPS13D RADIL DCAF12L2 TNFAIP6 BLM BRCA1 BCL2L13 BZW2 TPTE2 NID1 DSC1 CPLANE1 DCT PHLDB1 SEMA6B OR6Y1 ETS1 THAP6 EPHA4 PTPN3 NEDD1 MMP16 PPP1R21 LPXN KCNH1 TUT4 FGF11 BARX1 FKBP9 DDX4 SPAG16 CETN2 QKI RPS6KA6 AZIN1 PDSS1 RBL2 CFAP61 INPP4B ARID1A GRHL3 RREB1 TENT2 CCNB1 CSMD3 AKAP13 FBXO48 POTEA SNX16 ANKRD30A TAF1B PLAA GGPS1 GPLD1 HSD17B3 RPL23A RGS12 TSG101 GRM6 EIF3E IFT74 TSGA13 FGG C1S HYDIN PPP3CA GCK RFC3 PRDM4 ZZEF1 PARD3B C5 DMXL1 NUP205 PTPN5 SELE DDB1 VPS13B CKAP2 AZI2 RABGGTB PMS1 HSP90AA1 SLC7A13 C2CD3 DNAJC13 OCIAD1 BRWD3 ANKRD44 PAPSS1 SYNE2 PTEN LZIC MOSPD2 ERG TLK2 DNAJC16 BCL2L14 MXRA8 DCDC1 ZBTB24 CHL1 RBM34 PHF11 DENND4C POC1B UHMK1 APBB1IP TPMT L3MBTL3 CDAN1 NAV3 STYX SAMD3 COBL ERAP2 COL11A1 TRAK1 BPIFA1 DCC DOCK11 TBCC HUWE1 KIAA1143 ESD CRISP3 TWSG1 ZNF570 HSPA2 XPOT IFT54 SH3D19 TARS3 KMT2C ELK4 CACNB2 TAF8 HDGFL2 SUPT3H SRFBP1 COL4A5 EYS SLC35A1 NET1 ALDH1L2 ZFAND4 ALB CHD2 FBN1 EIF3L TM2D3 TERF2 AIRE ODAPH PREP WASF3 FBXO47 USP35 SASS6 SFI1 OR8A1 NFXL1 FGD1 RNF213 TBC1D8B SMC5 AUTS2 TP53I3 ZNF652 CEP43 ADGRG4 HSF2 STK4 SMYD2 ASCC3 KDM4D KPNA3 SMARCA2 KPNA5 CDC25A ABHD15 SERTM1 RAPGEF6 UTP20 HAL CYP3A4 LDHAL6A USP37 CAST SINHCAF MMP23B LAMA2 ADAM23 SULF2 RABEP1 MAMDC2

Column: srep14237-s8.xls-Sheet1-Gene_Name
Caption: Supplementary Data file 7
Genes (188): PCDHA12 OR4N4 CDH9 CLSTN2 TAS2R16 PCDHB15 FRG2C ADGRG4 PCDHB13 ATF2 NIPBL PCDHA5 BSN CDH19 ZNF479 PTEN LATS2 OR8B12 CDHR2 CD1A ADAMTS12 AHNAK PCDH11Y TTN CDH6 TP53 ZNF521 DSG4 CREBBP NLRP9 OPCML ANKHD1 PCDHB12 ANK3 USH2A TPST1 PCDHB10 PCDHA7 PCDH9 MACF1 MKI67 LRRC7 SERTM1 ZNF804B NCAM2 NLRP3 PCDH20 DSC3 PIK3CA DYNC1H1 FCGBP MMP23B WWC1 CDH18 ZIK1 PCDHA13 GOLGB1 NEFH DCHS2 MAGEC1 PATJ PCDHA6 FAT2 PCDHGC4 RYR1 DSP VPS13C PCDHA2 PCDHB6 FBN1 PCDH11X PCDHB5 PCDHGA2 TAAR6 C6 RET LAMA5 LRP1B KIF2B PCDHB16 LRP1 OR5M8 TRAM1L1 SPEG EP400 STRADB PDZD2 PCDHB2 CELSR2 ZFHX3 STON1 PCDHGA5 RNF213 OR8H1 ELAVL2 FAT4 PCDHGA3 PCDHGA4 SLITRK2 KRAS LAMA1 HYDIN YAP1 POSTN PCDHB11 PCDHA4 PCDHB7 KRTAP10-12 FBN3 SRCAP COL11A1 MDN1 CLSTN1 CDH12 SYNE2 PCDHB4 PCDH15 PCDHA11 PCDHGC5 CTNNA1 PCDHB3 BRINP3 PCDH10 PCDHGC3 CDH7 EYS GCNA SPEN OR5D13 AHDC1 LATS1 KEAP1 OR4C3 CDH8 PCDHGA1 CDH5 MYH1 PRAMEF7 WWC2 PCDHA10 HMCN1 CTNNA2 NFE2L2 CDH20 NOLC1 HERC2 CELSR3 CELSR1 PCDHB14 PCDHGA6 PCDHA3 WWC3 PCDHA8 ZEB2 BRCA2 AMOT ALMS1 PCNT DNAH7 ZIC1 ZNF708 UTP14C HUWE1 CRB1 PALS1 CDH11 FAM135B PCDH19 CDH4 ZNF285 PCDHB8 OR51G2 CSMD3 PCDHA1 YWHAQ CDHR1 MYO15A TSC2 PCDH17 FBXW7 KMT2A PCDHA9 CDH10 CDH2 MAGEB10 KLHL4 PCDHGA12 PCDH12

Column: srep14237-s6.xls-Sheet1-Gene
Caption: Supplementary Data file 5
Genes (213): ZFHX4 PCDHA12 RET MACF1 PRAMEF2 PCDHGC3 CRB1 PCDHB13 PCDHGA2 KRTAP10-11 PCDHGA9 PCDHA3 MYH2 TAS2R16 OR8H3 ZNF716 OR4C3 PCDHB15 PCDHGA7 SPEN FBN3 PALS1 VPS13C ALMS1 PCDHA4 SLITRK2 FAT4 MYH1 PCDHGA1 LATS1 HUWE1 RNF213 PDZD2 KRTAP10-6 AMOT SPEG PCDHGA11 PCDH20 STRADB PCDHB4 PCDH11X DYNC1H1 ANK3 CDH6 PCDHGA12 CD1A TP53 CLSTN1 CDH5 PCDHA10 PCDHA1 STON1 DSP MYH4 CLSTN2 WWC2 KRTAP10-12 ELAVL2 PCDHB9 KLHL4 WWC1 CDH12 PCDHGA6 CD1E LRP1B PCDHB16 ZNF708 PCDHB7 ZIC4 CSMD3 KMT2A PCDHB2 CTNNA2 CDH9 MYO15A FBXW7 NCAM2 DCHS2 LAMA1 PCDHA2 PCDHB14 FRG2C KRAS CDH7 FAM135B PCDH17 OR1L1 PCDHA9 CYP4A22 AHDC1 OR5M8 OR5D13 ZNF285 PIK3CA PCDHB8 PCDHB5 PCDHGC4 HERC2 PCDHA8 LRRC7 CELSR2 CELSR1 KRTAP10-10 SYNE2 USH2A ZNF521 PCDHGB5 NLRP9 PCDHB12 BRINP3 PCDH12 SLC35G5 MAGEC3 CDH8 COL11A1 NFE2L2 PCDHB11 PEX11A PCDH19 POSTN ZIC1 MYH6 NLRP3 PCDHB10 LAMA5 PCDHA7 CDH11 CDH20 C6 PCDHGA4 FCGBP PCDHA13 ADGRG4 UTP14A ZNF679 PRAMEF12 CDH10 NIPBL OR8B8 MYH13 PCDHA5 EYS SERPINB5 OR4N5 CDH18 CREBBP WWC3 OR4N4 OR5M9 EP400 PCDHA11 PTEN PCDH10 GCNA NOLC1 OPCML TSC2 PATJ ZNF804B PCDHB6 LRP1 PCDHB3 RYR1 PCDH11Y HMCN1 USPL1 TAAR8 NTM ZIK1 DSC3 BSN PCDH15 NEFH FAT2 CDHR1 ZNF804A ZFHX3 CDH19 CDHR2 PCDH9 SRCAP MYH8 LATS2 OR51G2 BRCA2 FBN2 GOLGB1 PCDHGA8 OR4N2 PCDHGC5 TTN MDN1 MKI67 CDH4 HYDIN FBN1 PCDHGA3 PCDHGA5 CELSR3 MAGEC1 PKD1L1 CDH2 OR8B12 ZNF479 OR8H2 PCDHA6 ADAMTS12 DNAH7 KEAP1 ZEB2 PCNT KIF2B DSG4

Column: srep14237-s10.xls-Sheet1-Gene1
Caption: Supplementary Data file 9
Genes (52): TP53 STON1 OR51G2 NLRP3 TAAR6 ZEB2 CDH18 LRP1B NFE2L2 USH2A ADAMTS12 FRG2C CDH8 OPCML OR5M8 NCAM2 CDH10 CDH9 KRAS OR8B12 BRINP3 CRB1 MAGEC1 LRRC7 COL11A1 PCDHB8 EYS CDH11 OR8H1 C6 PCDHA1 MYH1 CTNNA2 FAM135B CD1A CDH7 PTEN PIK3CA FBXW7 OR4N4 ELAVL2 CDH12 KEAP1 KLHL4 OR5D13 ZIC1 TAS2R16 ZIK1 PCDH15 CSMD3 KIF2B CDH19

Column: srep14237-s10.xls-Sheet1-Gene2
Caption: Supplementary Data file 9
Genes (52): CD1A TAAR6 CDH10 NCAM2 FAM135B OPCML ELAVL2 LRP1B CRB1 COL11A1 FBXW7 KIF2B CDH12 ZIK1 LRRC7 USH2A PCDHA1 BRINP3 OR5M8 CDH9 CDH19 TAS2R16 CDH11 NFE2L2 CTNNA2 CDH8 FRG2C MAGEC1 OR8H1 EYS TP53 CDH7 NLRP3 ZEB2 KLHL4 ZNF804B C6 PCDHB8 OR51G2 PIK3CA OR4N4 PCDH15 OR8B12 CDH18 ZIC1 OR5D13 CSMD3 MYH1 KRAS KEAP1 STON1 PTEN

Column: srep14237-s4.xls-Sheet1-Gene
Caption: Supplementary Data file 3
Genes (115): PCDHGC5 CELSR3 CEP63 PIK3CA PGM5 DMD CDH12 PCDH10 CLSTN1 PCDHB16 PCDHB8 TLR4 CDH6 EPHA3 NRXN3 PCDHA3 PCDHA8 CPS1 CELSR1 ZNF804B PCDHGA1 FSHR CDH8 ITGA4 GRIN2B COL1A2 CDHR1 PCDH9 CHAT PCDHB7 KCND2 PCDHB3 CHRM2 PCDH12 PALS1 LRRC7 PCDHB11 CDH2 PCDHA1 LRP1B CDH10 FAT4 ADAMTS12 PCDH11X PCDHB5 FAT2 C6 SYNE2 SI SNTG1 DSC3 WWC3 ARR3 PCDH15 PCDH20 TP53 PCDHB2 PCDHB15 PCDHB6 NLGN1 USH2A CTNNA2 PCDHB14 CLSTN2 CDH11 LATS1 NFE2L2 PCDHB4 PCDHA10 CDH18 EYS PIK3CG CSMD3 CDH5 ADGRG4 CDH4 CNTNAP2 PCDHB12 PATJ TTN DCHS2 RYR1 PCDHB10 RET OTC CELSR2 CDH9 PCDHA7 CDH19 PCDHGC4 EDNRB AMPH MYH1 HTR2C PCDH19 PCDH17 DSG4 PAK3 KIF2B MAGEC1 COL11A1 PCDHGC3 PTEN PCDHA2 HTR2A PCDHA5 EPB41L3 KEAP1 CDH7 TNR PCDHGA2 PCDHGA12 KRAS YWHAQ FAM135B
